Paper: PMC5078748
Gene lists read by software from the paper's tables and supplementary files (Rummagene). Names were converted to human gene symbols, whatever the organism studied; row order is not kept.

Column: v1.xml-Table_3-Unnamed_1
Genes (37): ACE, BDKRB1, BDKRB2, CCL2, CCR4, CD80, CD86, CSF2, CSF3, CTLA4, CXCL10, CXCL5, CXCL6, GBP1, ICAM1, IFITM1, IFNG, IL1R2, IL33, IL33R, IL5, IRAK2, ISG15, ITGAM, ITGB2, MADCAM1, MMP9, OAS2, OASL, PLA2G7, PPARA, PTAFR, RIPK2, SELE, TLR8, TNFSF13B, VIPR1

Column: v1.xml-Table_4-Regulator
Genes (12): IFNG, IFNL1, IL17A, IL1A, IL1B, IL6, IRF7, MYD88, TICAM1, TLR3, TLR4, TNF
